Source: Rummagene, which extracts columns of genes from supplementary tables. Genes are given as human symbols even where the study used another organism, and not in the table's order.

Genes (7): GAPDH, IL6, MMP13, MMP2, MMP9, PTGS2, TNFSF11
Column: etm-13-01-0146.nxml--Gene
Caption: (iNOS), cyclooxygenase (COX)-2, RANKL, MMP-2, MMP-9, MMP-13 and glyceraldehyde-3-phosphate dehydrogenase (GAPDH) are shown in **Table II**  Primers used in the current studyTNF-αIL-1βIL-6IFN-γiNOSCOX-2RANKLMMP-2MMP-9MMP-13GAPDH

Paper: PMC5245053
